Paper: PMC5769856
Source: Rummagene, which extracts columns of genes from supplementary tables. Genes are given as human symbols even where the study used another organism, and not in the table's order.

Column: gi-15-4-136.nxml--Gene
Caption: NGS with four cell lines (H1975, HCT116, HT29, and SW620) harboring eight known mutations (**Table 3**)  Reproducibility and repeatability of mutation detectionEGFRPIK3CAKRASSMAD4BRAFAPC
Genes (6): APC, BRAF, EGFR, KRAS, PIK3CA, SMAD4
